Paper: PMC6314136
Gene lists read by software from the paper's tables and supplementary files (Rummagene). Names were converted to human gene symbols, whatever the organism studied; row order is not kept.

Column: supp_RA118.003280_137179_3_supp_217107_pgfml3.xlsx-Pathway2Gene-QueryID
Caption: Supporting Information
Genes (426): A2M, ABCB1, ABCD1, ACHE, ACP2, ACSL5, ACVR1B, ADAM17, ADORA2A, ADPGK, AGAP3, AIM2, AKR1A1, AKT1S1, ALAS1, ALCAM, AMPD3, AOC1, AP1S3, APOL1, ARNT2, ATF3, ATG3, ATG7, ATOX1, ATP6AP1, ATP6V0C, ATP6V1C1, ATP6V1E1, ATP6V1E2, ATP6V1F, ATP6V1G1, B2M, B3GNT5, B4GALT1, B4GALT5, BCL10, BCL2A1, BCL2L2, BCL3, BHLHE41, BIRC2, BLNK, BMP2, C1QA, C1QB, C1QC, C1R, C1S, C2, C3, C3AR1, C4A, C4B, CA2, CAB39L, CAMK1G, CAMK2A, CAMKK2, CASP5, CCL13, CCL19, CCL2, CCL3, CCL4, CCL4L1, CCL7, CCL8, CCND1, CCNT2, CCR1, CD209, CD274, CD276, CD40, CD44, CD58, CD59, CD63, CD68, CD74, CDC26, CDKN1A, CDS1, CFB, CFL2, CHI3L1, CHMP2B, CHMP4B, CHMP5, CIRSR, CLDN23, CLEC4E, CLN5, CMPK2, CNDP2, COL13A1, COLGALT2, CRTC2, CTSA, CTSB, CTSC, CTSD, CTSH, CTSL, CTSZ, CXCL10, CXCL11, CXCL16, CXCL9, CXCR4, CYBA, CYBB, CYP1B1, DAGLA, DAPK1, DAPP1, DCP1A, DDIT3, DHX58, DNAH3, DNAJC5B, DOCK1, DOCK4, DSE, DTX3L, DUSP10, DUSP2, DUSP3, EDEM2, EDN1, EGR2, EGR3, EIF1B, EIF5, ELOVL7, ENPP2, ENTPD4, EPB41L3, EPHA1, EPHA4, ETS2, ETV5, ETV6, ETV7, F3, FAS, FBXO6, FCER1G, FCER2, FCGR1A, FGF13, FLCN, FLOT1, FPR3, FSCN1, FTH1, FUT4, FZD2, FZD5, GABARAPL2, GADD45B, GALC, GCH1, GCNT2, GGT5, GK, GLA, GM2A, GNA13, GNPTG, GNS, GPX4, GRIN3A, GTF2B, GTF2IRD1, GUCY1A1, H6PD, HIF1A, HLA-A, HLA-DMA, HLA-DMB, HLA-DOB, HLA-DPA1, HLA-DPB1, HLA-DQA1, HLA-DRA, HLA-DRB1, HLA-F, HPN, HSD11B1, HTR2B, HTR7, ICAM1, ICOSLG, IDO1, IDO2, IFI30, IFIH1, IKBKB, IL15RA, IL1A, IL1B, IL4I1, IL6ST, INHBA, IRAK2, IRAK3, IRF1, IRF5, IRF7, IRF8, ITGB8, ITPKC, ITPR2, JAG1, JAK2, KAT5, KCNJ10, KCNJ2, KCNMA1, KCNN1, KDM6A, KMO, KYNU, LAMB3, LAMP1, LAMP3, LAMTOR3, LAP3, LCP2, LGMN, LIG4, LILRB4, LILRB5, LIMK2, LIPA, LIPT1, LPAR1, M6PR, MAML2, MAN2B1, MAP3K13, MAP4K3, MARCKS, MARCKSL1, MCOLN1, ME1, MED12, MED12L, MGLL, MITF, MMP14, MRAS, MSR1, MYH3, NAPA, NBN, NECTIN2, NEU1, NF1, NFE2L2, NFKB2, NFKBIA, NFKBIE, NFKBIZ, NKD1, NLN, NPC2, NPR1, NR1H3, NRP1, NRXN2, NTN1, NXT2, P2RX4, P2RX7, P2RY14, P2RY6, PATL1, PCYT1A, PDCD1LG2, PDE4B, PDGFB, PDXK, PER3, PIK3AP1, PIM2, PLA1A, PLA2G4A, PLA2G4C, PLA2G7, PLAU, PLAUR, PLCL1, PLD3, PLEKHM2, PLK2, PLK3, PML, PPP1R15A, PRG2, PRLR, PSD3, PSEN1, PSMB10, PSMB9, PSME2, PTAFR, PTK2B, PVR, RAB13, RAB1A, RAB5A, RAB5C, RALGDS, RAPGEF3, RASAL1, RASAL2, RASGRF1, RASGRP3, RASSF5, RCVRN, REC8, REL, RELA, RELB, RGL1, RHOQ, RILP, RIMKLB, RIPK1, RIPK2, RND1, RNF185, RPL36A-HNRNPH2, RPS6KA2, RRAGC, RSAD2, RUFY1, SARDH, SAT2, SCARB2, SCIN, SCN1B, SCNN1A, SDC3, SDS, SDSL, SEMA4A, SEMA6B, SERPINB2, SERPINB9, SERPING1, SGK1, SGK3, SGPP2, SIGLEC1, SLC11A2, SLC18A1, SLC1A2, SLC1A3, SLC22A1, SLC30A1, SMAD7, SMG1, SMPD2, SMURF1, SOCS1, SOCS3, SOD2, SORT1, SPHK1, SPP1, SPRED1, SQOR, SQSTM1, SRC, SSTR2, SSTR3, STAT1, STK3, STX12, STX4, TANK, TAP1, TAP2, TAPBP, TBK1, TCF7L1, TCN2, TEAD3, TGM2, THBS1, TICAM1, TICAM2, TLN2, TNF, TNFAIP3, TNFRSF13C, TNFRSF14, TNFSF15, TOLLIP, TPP1, TREM2, TREX1, TRIP10, TRPM2, TRPM4, UBE2D4, UBE2E1, UBE2E2, UBE2L6, UBE2Z, UBR4, UPB1, VAMP5, VCAM1, VIPR2, WARS1, WNT5A, XIAP, XRN1, ZBTB17, ZEB2, ZNF274

Column: supp_RA118.003280_137179_3_supp_217107_pgfml3.xlsx-Pathway2Gene-Symbol
Caption: Supporting Information
Genes (427): A2M, ABCB1, ABCD1, ACHE, ACP2, ACSL5, ACVR1B, ADAM17, ADORA2A, ADPGK, AGAP3, AIM2, AKR1A1, AKT1S1, ALAS1, ALCAM, AMPD3, AOC1, AP1S3, APOL1, ARNT2, ATF3, ATG3, ATG7, ATOX1, ATP6AP1, ATP6V0C, ATP6V1C1, ATP6V1E1, ATP6V1E2, ATP6V1F, ATP6V1G1, B2M, B3GNT5, B4GALT1, B4GALT5, BCL10, BCL2A1, BCL2L2, BCL3, BHLHE41, BIRC2, BLNK, BMP2, C1QA, C1QB, C1QC, C1R, C1S, C2, C3, C3AR1, C4A, C4B, C8orf44-SGK3, CA2, CAB39L, CAMK1G, CAMK2A, CAMKK2, CASP5, CCL13, CCL19, CCL2, CCL3, CCL4, CCL4L1, CCL7, CCL8, CCND1, CCNT2, CCR1, CD209, CD274, CD276, CD40, CD44, CD58, CD59, CD63, CD68, CD74, CDC26, CDKN1A, CDS1, CFB, CFL2, CHI3L1, CHMP2B, CHMP4B, CHMP5, CIRSR, CLDN23, CLEC4E, CLN5, CMPK2, CNDP2, COL13A1, COLGALT2, CRTC2, CTSA, CTSB, CTSC, CTSD, CTSH, CTSL, CTSZ, CXCL10, CXCL11, CXCL16, CXCL9, CXCR4, CYBA, CYBB, CYP1B1, DAGLA, DAPK1, DAPP1, DCP1A, DDIT3, DHX58, DNAH3, DNAJC5B, DOCK1, DOCK4, DSE, DTX3L, DUSP10, DUSP2, DUSP3, EDEM2, EDN1, EGR2, EGR3, EIF1B, EIF5, ELOVL7, ENPP2, ENTPD4, EPB41L3, EPHA1, EPHA4, ETS2, ETV5, ETV6, ETV7, F3, FAS, FBXO6, FCER1G, FCER2, FCGR1A, FGF13, FLCN, FLOT1, FPR3, FSCN1, FTH1, FUT4, FZD2, FZD5, GABARAPL2, GADD45B, GALC, GCH1, GCNT2, GGT5, GK, GLA, GM2A, GNA13, GNPTG, GNS, GPX4, GRIN3A, GTF2B, GTF2IRD1, GUCY1A1, H6PD, HIF1A, HLA-A, HLA-DMA, HLA-DMB, HLA-DOB, HLA-DPA1, HLA-DPB1, HLA-DQA1, HLA-DRA, HLA-DRB1, HLA-F, HPN, HSD11B1, HTR2B, HTR7, ICAM1, ICOSLG, IDO1, IDO2, IFI30, IFIH1, IKBKB, IL15RA, IL1A, IL1B, IL4I1, IL6ST, INHBA, IRAK2, IRAK3, IRF1, IRF5, IRF7, IRF8, ITGB8, ITPKC, ITPR2, JAG1, JAK2, KAT5, KCNJ10, KCNJ2, KCNMA1, KCNN1, KDM6A, KMO, KYNU, LAMB3, LAMP1, LAMP3, LAMTOR3, LAP3, LCP2, LGMN, LIG4, LILRB4, LILRB5, LIMK2, LIPA, LIPT1, LPAR1, M6PR, MAML2, MAN2B1, MAP3K13, MAP4K3, MARCKS, MARCKSL1, MCOLN1, ME1, MED12, MED12L, MGLL, MITF, MMP14, MRAS, MSR1, MYH3, NAPA, NBN, NECTIN2, NEU1, NF1, NFE2L2, NFKB2, NFKBIA, NFKBIE, NFKBIZ, NKD1, NLN, NPC2, NPR1, NR1H3, NRP1, NRXN2, NTN1, NXT2, P2RX4, P2RX7, P2RY14, P2RY6, PATL1, PCYT1A, PDCD1LG2, PDE4B, PDGFB, PDXK, PER3, PIK3AP1, PIM2, PLA1A, PLA2G4A, PLA2G4C, PLA2G7, PLAU, PLAUR, PLCL1, PLD3, PLEKHM2, PLK2, PLK3, PML, PPP1R15A, PRG2, PRLR, PSD3, PSEN1, PSMB10, PSMB9, PSME2, PTAFR, PTK2B, PVR, RAB13, RAB1A, RAB5A, RAB5C, RALGDS, RAPGEF3, RASAL1, RASAL2, RASGRF1, RASGRP3, RASSF5, RCVRN, REC8, REL, RELA, RELB, RGL1, RHOQ, RILP, RIMKLB, RIPK1, RIPK2, RND1, RNF185, RPL36A-HNRNPH2, RPS6KA2, RRAGC, RSAD2, RUFY1, SARDH, SAT2, SCARB2, SCIN, SCN1B, SCNN1A, SDC3, SDS, SDSL, SEMA4A, SEMA6B, SERPINB2, SERPINB9, SERPING1, SGK1, SGK3, SGPP2, SIGLEC1, SLC11A2, SLC18A1, SLC1A2, SLC1A3, SLC22A1, SLC30A1, SMAD7, SMG1, SMPD2, SMURF1, SOCS1, SOCS3, SOD2, SORT1, SPHK1, SPP1, SPRED1, SQOR, SQSTM1, SRC, SSTR2, SSTR3, STAT1, STK3, STX12, STX4, TANK, TAP1, TAP2, TAPBP, TBK1, TCF7L1, TCN2, TEAD3, TGM2, THBS1, TICAM1, TICAM2, TLN2, TNF, TNFAIP3, TNFRSF13C, TNFRSF14, TNFSF15, TOLLIP, TPP1, TREM2, TREX1, TRIP10, TRPM2, TRPM4, UBE2D4, UBE2E1, UBE2E2, UBE2L6, UBE2Z, UBR4, UPB1, VAMP5, VCAM1, VIPR2, WARS1, WNT5A, XIAP, XRN1, ZBTB17, ZEB2, ZNF274

Column: supp_RA118.003280_137179_3_supp_217109_pgfml3.xlsx-Pathway2Gene-QueryID; supp_RA118.003280_137179_3_supp_217109_pgfml3.xlsx-Pathway2Gene-Symbol
Caption: Supporting Information
Genes (17): ACVR1, ADA, ALG2, BHLHE40, DCK, DCTN6, DUSP16, ETHE1, FXYD2, GNE, HMGCS1, HRH1, MCCC1, METTL6, RALA, TNFSF9, UPRT

Column: supp_RA118.003280_137179_3_supp_217105_pgfml3.xlsx-Pathway2Gene-QueryID; supp_RA118.003280_137179_3_supp_217105_pgfml3.xlsx-Pathway2Gene-Symbol
Caption: Supporting Information
Genes (345): A4GALT, ABCG2, ACOT7, ACTB, ACTC1, ACTG1, ADCY1, ADCY3, AGFG1, AGK, AGMAT, AHCY, ALDH1B1, ALDH4A1, ALDH5A1, ALG1, ALG14, ALG3, ALYREF, AMD1, ANAPC1, AP1B1, APEX2, AQP3, ARHGDIA, ASNS, ATIC, ATP2A2, ATP5F1B, ATP5MC1, B3GALNT1, BAG2, BCAT1, C1QBP, CAD, CCDC6, CCL17, CCL22, CCNA1, CCR4, CD28, CD70, CDC20, CDC25A, CDC45, CDK4, CGN, CHRNA5, CHRNA6, CHST10, COQ3, COX10, CSF1, CSTF2, CTPS1, CTU2, CYCS, DAPK3, DAZAP1, DCTPP1, DFFA, DHODH, DKC1, DNAJA3, DNAJC6, DNMT1, DTYMK, DUSP4, E2F2, EARS2, EFTUD2, EIF1AX, EIF3B, EIF3C, EIF3CL, EIF4A1, EIF4G1, EIF5B, ELAC2, ELOVL1, ELOVL4, EMG1, EOGT, EPB41L2, EXOSC2, EXOSC5, EZR, FABP5, FARSA, FARSB, FASN, FEN1, FH, FHL2, FKBP4, FURIN, GAD1, GAMT, GAR1, GART, GCDH, GEMIN4, GEMIN5, GEMIN6, GFUS, GLDC, GNL3, GNPNAT1, GOT2, GPAA1, GPAT2, GPT2, GTPBP4, GZMB, H2AX, H2BC9, HARS1, HCFC1, HEATR1, HNRNPM, HRAS, HSD17B10, HSP90AA1, HSP90AB1, HSPA8, HSPBP1, HSPD1, HSPH1, HYAL3, IARS1, ICMT, IDH3A, IFNG, IL13, IL17F, IL21, IL22, IL26, IL2RA, IL5, IMP4, IMPDH2, INPP1, IRAK1, ITPKA, KCNQ5, KIF5C, KPNA2, KPNB1, LARS2, LCMT2, LIF, LTA, MAGOHB, MAOA, MAPK11, MAPK12, MARS2, MAT2A, MCAT, MCM2, MCM3, MCM4, MCM5, MCM7, MDH2, MECR, MLST8, MMACHC, MPV17L2, MRPL1, MRPL11, MRPL12, MRPL21, MRPL24, MRPL3, MRPL4, MRPS12, MRPS2, MT1E, MTHFD1, MTHFD1L, MYB, MYBL2, MYH10, MYH6, MYLK2, NAPSA, NAT10, NEDD4L, NEFH, NHP2, NME1, NOL6, NOP56, NOP58, NQO1, NUCLEOLIN, NUP188, NUP210, NUP85, NUP93, ODC1, ORC1, ORC6, OXCT1, PAICS, PC, PDGFA, PDSS1, PEMT, PFAS, PFKM, PGAM5, PHKA1, PIGW, PKMYT1, PLAA, PLK1, PLTP, PMAIP1, PMVK, PNPT1, POFUT1, POLA1, POLA2, POLD1, POLD2, POLR1A, POLR1B, POLR1F, POLR2L, POLR3B, POLR3G, POLR3H, POP1, POP7, PPARG, PPIL1, PRKCE, PRKDC, PRMT1, PRMT5, PRPF19, PRPF31, PRPF4, PSMC3, PSMC5, PSMD11, PSMD12, PSMD2, PSMD4, PSPH, PTGES2, PTPRM, PUF60, PWP2, PYCR1, PYCR3, RAB8A, RAN, RANBP1, RANGAP1, RCL1, RDH10, RFC2, RFT1, RIOK1, RNASEH1, RNPS1, RORC, RPIA, RPL22L1, RPL26L1, RRM2, RRP7A, RUVBL1, S1PR1, SART1, SCLY, SCRIB, SEH1L, SETMAR, SF3B3, SGCB, SHC4, SIX1, SLC25A10, SLC26A4, SLC27A2, SLC27A4, SLC29A1, SLC38A5, SLC5A6, SLC7A1, SMPD4, SNRPC, SPIRE1, SRM, STIP1, STRAP, SUV39H1, TAF4B, TAF6L, TBL3, TCF3, TCOF1, TELO2, TERT, TFAP4, TFDP1, THOP1, TK1, TNFRSF4, TNFRSF8, TNFRSF9, TNFSF11, TOMM40, TRAF4, TUBA1B, TUBA1C, TUBB2A, TUBB3, TUBB4B, TXNDC5, UBA1, UBE2S, UBE3C, UCHL1, UCK2, UMPS, UTP14A, UTP15, UTP4, UTP6, VARS1, VARS2, VCP, WDR3, WDR36, WDR43, XDH, XRCC2, XRCC3, XYLB

Column: supp_RA118.003280_137179_3_supp_217102_pgfml2.xlsx-Pathway2Gene-QueryID; supp_RA118.003280_137179_3_supp_217102_pgfml2.xlsx-Pathway2Gene-Symbol; supp_RA118.003280_137179_3_supp_217104_pgfml3.xlsx-Pathway2Gene-QueryID; supp_RA118.003280_137179_3_supp_217104_pgfml3.xlsx-Pathway2Gene-Symbol
Caption: Supporting Information
Genes (263): ABCA1, ABCB4, ABCC2, ABCC3, ABCG1, ACE, ACSL1, ACSM1, ADORA3, AFF1, ALDH2, ALDH3B2, ALOX15, ALOX15B, APH1B, APP, AQP9, ARHGEF11, ARHGEF2, ARPC3, ASAH1, ASAP2, ATP2A1, ATP6V0A1, ATP6V0B, ATP6V0D1, ATP6V0E1, ATP6V1A, ATP6V1B2, BAIAP2, BID, BLVRB, BRAF, CARD6, CASP1, CD79A, CDS2, CEBPA, CEBPB, CEBPE, CES1, CFLAR, CHIT1, CHMP2A, CHMP3, CHRNA10, CHRNE, CLCF1, CNR2, COL24A1, COL4A4, COL9A3, COLEC12, CRK, CSF1R, CSF2RB, CTNNA1, CTNND1, CTRL, CTSF, CTSO, CTSS, CUBN, CXCL1, CYP27A1, CYP2S1, DAB2, DDO, DEGS2, DSC2, DTX2, EDAR, EHD1, EIF1, EP300, EPHB2, ERBIN, ERG, ERO1B, F11R, FBP1, FCAR, FGF9, FTL, FYB1, FZD1, GABARAP, GALNS, GBGT1, GGCX, GLUL, GNAO1, GNB4, GNG10, GRB2, GSN, GUCA1B, GUCY1B1, H3C6, H4C8, HAAO, HCK, HDAC4, HERC3, HGD, HIP1, HLA-B, HLA-C, HLA-E, HLA-G, HMOX1, HRH4, IFNAR1, IFNGR2, IGF2R, IKBKG, IL10RB, IRF9, ITGA9, JAK3, KCNMB1, KL, KLKB1, LAPTM4A, LATS2, LFNG, LILRA3, LILRA6, LILRB1, LILRB3, LPCAT2, LRRK2, LTBR, LYN, LYZ, MANBA, MAP4K4, MEF2A, MEFV, MGST1, MICA, MYBPC3, MYD88, MYO10, NADK, NAGK, NAMPT, NCF1, NCR1, NCSTN, NDST1, NFAT5, NLGN3, NOD2, NOG, NOS1AP, NT5C2, NXF3, OLR1, OPLAH, OR52K1, OR52K2, ORAI2, OS9, P2RY2, PCBP1, PCF11, PGD, PIAS1, PIK3R5, PILRA, PIP4K2C, PIWIL4, PLD1, PLEKHO2, POLB, PPCDC, PRKAG2, PRKCD, PSAP, PTGS1, PTPN6, PTPRJ, RAB7A, RALB, RAPGEF2, RASA4B, RASSF6, RBM25, RENBP, RHOG, RIGI, RNF103-CHMP3, RRAGD, SDC2, SEMA4D, SEMA5A, SERPINA1, SERPINB1, SERPINF2, SGSH, SH2B2, SH2D1B, SH3BP2, SIAH1, SIPA1L1, SIPA1L2, SIRPA, SIRT1, SLC2A5, SLC36A1, SLC4A5, SLC51A, SLC6A13, SLC7A7, SLC8A1, SNAP23, ST3GAL2, ST8SIA1, STAM2, STAT2, STAT3, STX11, STX3, TAF7, TAS2R3, TAS2R5, TBKBP1, TCF7L2, TCL1A, TFE3, TG, TGFB1, TLR1, TLR2, TLR4, TLR7, TLR8, TNFRSF10D, TNFRSF13B, TNFRSF1B, TNFSF10, TNFSF13B, TRAF6, TRIM21, TRIM25, TRPV4, TYMP, TYROBP, UBE2B, UBQLNL, UGGT2, UNC5B, VAMP3, VASP, VNN1, VPS37C, VPS4B, WNT10A, WNT7A, XCR1, ZFP36, ZFYVE16

Column: supp_RA118.003280_137179_3_supp_217106_pgfml3.xlsx-Pathway2Gene-QueryID; supp_RA118.003280_137179_3_supp_217106_pgfml3.xlsx-Pathway2Gene-Symbol
Caption: Supporting Information
Genes (51): ANK3, ARHGAP10, ATP6V1H, B4GALT4, BRCA2, CD80, CD81, CDK7, COX17, CREB3, CREM, CSTF3, CTNS, CUL1, DERL1, DOT1L, EDEM1, GCLC, GCLM, GNA15, GSTO1, GTF2H1, HSD3B7, IKBKE, KARS1, KDSR, LIMK1, MGAT4B, MRPL14, NFKB1, NR4A3, OAS2, P2RY11, PDIA3, PI4K2A, POLR3C, PSMA6, PTPN1, RANBP2, RHEB, RNGTT, SAR1B, SDC4, SEC24A, SELENOS, SLC3A2, SRP54, TAF13, TFG, TRAF1, TRAF3

Column: supp_RA118.003280_137179_3_supp_217110_pgfml3.xlsx-Pathway2Gene-QueryID
Caption: Supporting Information
Genes (90): ACSL6, ACVR1C, ACVR2A, ADPRM, AK1, AK4, ALDOC, AP3S1, ASIC1, ATM, ATP5F1E, B3GALT2, BNIP3, CACNA1C, CACNA1F, CACNB3, CAMK4, CCL5, CCR2, CDKN2B, CLDN15, CNOT6L, DLL1, EFNA3, EGLN3, EGR1, ENO2, ENO3, ERBB3, FBXO2, FGF11, GIPR, GNPTAB, GSTA4, GSTM2, GZMA, HCST, HOMER2, ID2, IFITM1, IGF1, IL9R, INSRR, ITGA1, ITGAD, JAG2, JAM3, KAT2B, KIR2DL4, KLRC2, KLRC3, KLRC4, KLRC4-KLRK1, KLRK1, LHPP, LPAR6, MATK, NCAM1, NLGN2, NMUR1, ORAI3, P2RX6, P4HA1, PAN2, PATJ, PDE4D, PDE6G, PDE7B, PDE9A, PDK1, PGK1, PIK3C3, PLCD1, PNPLA7, PPARA, PPP1R3E, PTCH1, PTGER2, PTGER3, SESN1, SLC5A5, SMAP1, SPRY1, TNFSF8, TTN, TXK, VAMP4, WNT10B, WNT11, XCL1

Column: supp_RA118.003280_137179_3_supp_217110_pgfml3.xlsx-Pathway2Gene-Symbol
Caption: Supporting Information
Genes (91): ACSL6, ACVR1C, ACVR2A, ADPRM, AK1, AK4, ALDOC, AP3S1, ASIC1, ATM, ATP5F1E, AZIN2, B3GALT2, BNIP3, CACNA1C, CACNA1F, CACNB3, CAMK4, CCL5, CCR2, CDKN2B, CLDN15, CNOT6L, DLL1, EFNA3, EGLN3, EGR1, ENO2, ENO3, ERBB3, FBXO2, FGF11, GIPR, GNPTAB, GSTA4, GSTM2, GZMA, HCST, HOMER2, ID2, IFITM1, IGF1, IL9R, INSRR, ITGA1, ITGAD, JAG2, JAM3, KAT2B, KIR2DL4, KLRC2, KLRC3, KLRC4, KLRC4-KLRK1, KLRK1, LHPP, LPAR6, MATK, NCAM1, NLGN2, NMUR1, ORAI3, P2RX6, P4HA1, PAN2, PATJ, PDE4D, PDE6G, PDE7B, PDE9A, PDK1, PGK1, PIK3C3, PLCD1, PNPLA7, PPARA, PPP1R3E, PTCH1, PTGER2, PTGER3, SESN1, SLC5A5, SMAP1, SPRY1, TNFSF8, TTN, TXK, VAMP4, WNT10B, WNT11, XCL1

Column: supp_RA118.003280_137179_3_supp_217108_pgfml3.xlsx-Pathway2Gene-QueryID
Caption: Supporting Information
Genes (596): AARS1, AARS2, ABCB10, ABCB6, ABCB8, ABI2, ACAA2, ACACA, ACADM, ACAT1, ACAT2, ACLY, ACOT1, ACOT2, ACOT4, ACP1, ACY1, ADH5, ADK, ADSL, AFDN, AFG2A, AFMID, AGAP2, AGPS, AICDA, AIFM1, AKR1B1, ALDH18A1, ALG10, ALG5, ALG8, ANAPC10, AP1S1, AP2B1, AP3M2, APEX1, ARHGEF12, ARHGEF6, ARPC5L, ASL, ATP5F1A, ATP5F1C, ATP5F1D, ATP5MC3, ATP6V0A2, ATP6V0E2, AUH, AURKA, B3GLCT, B4GALNT1, B4GALT2, BAK1, BCAT2, BCKDHB, BDH1, BIRC5, BLM, BMPR1A, BMS1, BNIP1, BPNT1, BPNT2, BRCA1, BRIP1, BUB1, BUB1B, BUB3, C4BPB, CACYBP, CAPN2, CARD11, CASP3, CASP6, CBR3, CCNA2, CCNB1, CCNB2, CCND2, CCND3, CCNE1, CCNE2, CD2, CDC23, CDC25B, CDC25C, CDC27, CDC6, CDC7, CDCA5, CDK1, CDK2, CDK5, CDK6, CHEK1, CHPF, CHST12, CKS1B, CKS2, CMAS, CMPK1, CNOT9, COL15A1, COL5A2, COQ2, COX11, COX5A, COX6C, COX8A, CPOX, CPSF2, CPSF3, CPSF4, CPSF6, CRLS1, CRTC3, CSF2, CSNK1E, CSNK2A1, CSNK2A2, CTH, CTLA4, CXCR3, CYP2J2, DBF4, DCPS, DGKE, DHCR24, DHCR7, DHFR, DIAPH3, DIS3L, DLD, DLG3, DNA2, DNM1L, DOLPP1, DPAGT1, DPM2, DROSHA, DUSP14, DUSP7, DUT, DYNLL1, E2F1, EBP, EDC3, EEF2K, EIF2B2, EIF2B3, EIF2S2, EIF4E, ELAC1, EME1, ENDOD1, ENDOG, ENOPH1, ENTPD5, EPAS1, EPRS1, ERCC2, ERCC8, ESPL1, ETS1, ETV4, EXO1, EXOG, EXOSC10, EXOSC3, EXOSC6, EXOSC7, EXOSC8, EXOSC9, FAH, FANCB, FANCC, FANCD2, FANCE, FANCG, FANCI, FANCL, FANCM, FARS2, FBL, FBXO4, FBXO5, FDPS, FGFR1, FUT8, FZD3, FZD6, GALE, GAPDH, GATA3, GCAT, GEMIN2, GFPT1, GGCT, GGH, GMDS, GMPS, GNPDA2, GOT1, GPAM, GPHN, GPX7, GSPT2, GSS, GSTP1, GTF2A2, GTF2H3, GTF2H4, GTSE1, H2AZ1, HADH, HAT1, HDAC8, HDDC3, HIBCH, HLCS, HMBS, HMGN1, HMMR, HMOX2, HNRNPA1, HOMER1, HPRT1, HSP90B1, HUWE1, IARS2, ICOS, IDE, IL12RB2, IL23R, IL2RB, IMMP1L, IMP3, IQGAP3, ITGA3, ITGA4, ITGB7, ITPA, ITPR3, KHK, KIF23, KLC2, KMT5A, L2HGDH, LARS1, LAT, LCK, LCLAT1, LDHA, LDHB, LDLR, LIG1, LIPE, LLGL1, LMAN1, LPCAT4, LRP5, LSM2, LSM3, LSM4, LSM5, LTB, MAD2L1, MAD2L2, MAGED1, MAGI3, MAP4K1, MAPK8, MBTPS2, MCCC2, MCM6, MDH1, MDN1, MED24, MGAT2, MIF, MINPP1, MNAT1, MOCS2, MPHOSPH10, MPHOSPH6, MRPL13, MRPL15, MRPL16, MRPL17, MRPL18, MRPL19, MRPL2, MRPL22, MRPL23, MRPL34, MRPL35, MRPL36, MRPL9, MRPS10, MRPS15, MRPS16, MRPS17, MRPS18B, MRPS6, MRPS9, MSH2, MSH6, MT-CO3, MT-ND6, MTAP, MTMR1, MTMR2, MTREX, MVK, MYC, MYL6B, NAE1, NANP, NARS2, NCBP1, NCBP2, NDC1, NDUFA12, NDUFA8, NDUFA9, NDUFAB1, NDUFB9, NDUFC2, NDUFC2-KCTD14, NDUFS1, NDUFS3, NDUFS4, NDUFS8, NDUFV1, NEIL3, NF2, NFATC2, NIT2, NKD2, NMD3, NME1-NME2, NME2, NNT, NOB1, NOS3, NPAS2, NSD2, NT5C3B, NTHL1, NTPCR, NUDT19, NUDT21, NUP107, NUP133, NUP155, NUP160, NUP205, NUP35, NUP37, NUP43, NUP54, NUP88, NVL, ORC5, PAFAH1B3, PALB2, PARD6A, PARK7, PARP1, PARP2, PCCB, PCNA, PCYT2, PDHX, PDIA4, PDIA6, PDXP, PERP, PEX14, PEX2, PEX26, PEX3, PFKP, PGAM1, PGAM4, PGAP1, PHGDH, PHLPP2, PIDD1, PIGO, PIGU, PKIA, PKN3, PLK4, PLRG1, PMM1, PNP, PNPO, POLE, POLE2, POLE3, POLR1E, POLR2H, POLR2K, POLR3A, POLR3E, POLR3K, POMGNT1, PON2, POP4, POP5, PPA2, PPAT, PPIH, PPP1R3F, PPP2R1B, PPP2R5D, PPP5C, PPT2, PRIM1, PRKAR1B, PRKCI, PRKX, PRPS1, PRPS2, PSAT1, PSMD14, PTDSS1, PTDSS2, PTGES3, PTMA, PTPN11, PTPN7, PTS, PTTG1, PXMP2, PYM1, QDPR, QPRT, RAB11FIP3, RAB23, RAD50, RAD51, RAD51C, RAD51D, RAD54B, RAD54L, RBKS, RBL1, RBMX, RCAN2, REXO2, RFC1, RFC3, RFC4, RFC5, RFK, RFXAP, RIOK2, RMI1, RMI2, RNASEH2A, RNASEH2B, RPA1, RPA3, RPLP0, RPN2, RPP25, RPP30, RPSA, RPTOR, RRM1, SAE1, SARS2, SDHA, SEC11C, SEC61A1, SEPHS1, SEPTIN1, SEPTIN3, SGO1, SH2D2A, SHMT1, SHMT2, SIRPG, SLAMF1, SLC12A2, SLC19A2, SLC25A17, SLC25A5, SLC25A6, SLC27A5, SLC2A1, SLC37A4, SLX1B, SMC1A, SMC3, SMG6, SMN1, SMN2, SMOX, SMS, SND1, SNRNP40, SNRPA, SNRPA1, SNRPB2, SNRPD1, SNRPD2, SNRPE, SNRPF, SNU13, SNUPN, SOD1, SPN, SQLE, SRP68, SRP72, SRP9, SRPRB, SRR, SRSF10, SRSF3, SSBP1, SSX2IP, STAG3, STING1, STMN1, STT3A, STXBP1, SUCLA2, SUCLG2, SUGT1, SUMO3, SUV39H2, TAF2, TAF5, TAF5L, TAF9B, TARS1, TARS2, TBX21, TCERG1, TDG, TECR, TFAM, TFRC, THOC1, THOC3, THOC6, TNFRSF18, TP53, TP73, TPM4, TRA2B, TRIM37, TRIP6, TRMT11, TTF2, TTK, TUBB, TXNL4A, TYMS, UAP1, UBA2, UBE2C, UBE2N, UBE2NL, UBE2Q2, UBE2T, UNG, UQCRFS1, UQCRH, UQCRHL, UQCRQ, URM1, UROS, USP1, VANGL1, VDAC1, VDAC2, VDAC3, WARS2, WBP11, WDR75, WEE1, XPNPEP2, XPO1, XPO5, XPOT, XYLT2, YARS1, YARS2, YWHAE, YWHAH, YWHAQ

Column: supp_RA118.003280_137179_3_supp_217108_pgfml3.xlsx-Pathway2Gene-Symbol
Caption: Supporting Information
Genes (598): AARS1, AARS2, ABCB10, ABCB6, ABCB8, ABI2, ACAA2, ACACA, ACADM, ACAT1, ACAT2, ACLY, ACOT1, ACOT2, ACOT4, ACP1, ACY1, ADH5, ADK, ADSL, AFDN, AFG2A, AFMID, AGAP2, AGPS, AICDA, AIFM1, AKR1B1, ALDH18A1, ALG10, ALG5, ALG8, ANAPC10, AP1S1, AP2B1, AP3M2, APEX1, ARHGEF12, ARHGEF6, ARPC5L, ASL, ATP5F1A, ATP5F1C, ATP5F1D, ATP5MC3, ATP6V0A2, ATP6V0E2, AUH, AURKA, B3GLCT, B3GNT2, B4GALNT1, B4GALT2, BAK1, BCAT2, BCKDHB, BDH1, BIRC5, BLM, BMPR1A, BMS1, BNIP1, BPNT1, BPNT2, BRCA1, BRIP1, BUB1, BUB1B, BUB3, C4BPB, CACYBP, CAPN2, CARD11, CASP3, CASP6, CBR3, CCNA2, CCNB1, CCNB2, CCND2, CCND3, CCNE1, CCNE2, CD2, CDC23, CDC25B, CDC25C, CDC27, CDC6, CDC7, CDCA5, CDK1, CDK2, CDK5, CDK6, CHEK1, CHPF, CHST12, CKS1B, CKS2, CMAS, CMPK1, CNOT9, COL15A1, COL5A2, COQ2, COX11, COX5A, COX6C, COX8A, CPOX, CPSF2, CPSF3, CPSF4, CPSF6, CRLS1, CRTC3, CSF2, CSNK1E, CSNK2A1, CSNK2A2, CTH, CTLA4, CXCR3, CYP2J2, DBF4, DCPS, DGKE, DHCR24, DHCR7, DHFR, DIAPH3, DIS3L, DLD, DLG3, DNA2, DNM1L, DOLPP1, DPAGT1, DPM2, DROSHA, DUSP14, DUSP7, DUT, DYNLL1, E2F1, EBP, EDC3, EEF2K, EIF2B2, EIF2B3, EIF2S2, EIF4E, ELAC1, EME1, ENDOD1, ENDOG, ENOPH1, ENTPD5, EPAS1, EPRS1, ERCC2, ERCC8, ESPL1, ETS1, ETV4, EXO1, EXOG, EXOSC10, EXOSC3, EXOSC6, EXOSC7, EXOSC8, EXOSC9, FAAP24, FAH, FANCB, FANCC, FANCD2, FANCE, FANCG, FANCI, FANCL, FANCM, FARS2, FBL, FBXO4, FBXO5, FDPS, FGFR1, FUT8, FZD3, FZD6, GALE, GAPDH, GATA3, GCAT, GEMIN2, GFPT1, GGCT, GGH, GMDS, GMPS, GNPDA2, GOT1, GPAM, GPHN, GPX7, GSPT2, GSS, GSTP1, GTF2A2, GTF2H3, GTF2H4, GTSE1, H2AZ1, HADH, HAT1, HDAC8, HDDC3, HIBCH, HLCS, HMBS, HMGN1, HMMR, HMOX2, HNRNPA1, HOMER1, HPRT1, HSP90B1, HUWE1, IARS2, ICOS, IDE, IL12RB2, IL23R, IL2RB, IMMP1L, IMP3, IQGAP3, ITGA3, ITGA4, ITGB7, ITPA, ITPR3, KHK, KIF23, KLC2, KMT5A, L2HGDH, LARS1, LAT, LCK, LCLAT1, LDHA, LDHB, LDLR, LIG1, LIPE, LLGL1, LMAN1, LPCAT4, LRP5, LSM2, LSM3, LSM4, LSM5, LTB, MAD2L1, MAD2L2, MAGED1, MAGI3, MAP4K1, MAPK8, MBTPS2, MCCC2, MCM6, MDH1, MDN1, MED24, MGAT2, MIF, MINPP1, MNAT1, MOCS2, MPHOSPH10, MPHOSPH6, MRPL13, MRPL15, MRPL16, MRPL17, MRPL18, MRPL19, MRPL2, MRPL22, MRPL23, MRPL34, MRPL35, MRPL36, MRPL9, MRPS10, MRPS15, MRPS16, MRPS17, MRPS18B, MRPS6, MRPS9, MSH2, MSH6, MT-CO3, MT-ND6, MTAP, MTMR1, MTMR2, MTREX, MVK, MYC, MYL6B, NAE1, NANP, NARS2, NCBP1, NCBP2, NDC1, NDUFA12, NDUFA8, NDUFA9, NDUFAB1, NDUFB9, NDUFC2, NDUFC2-KCTD14, NDUFS1, NDUFS3, NDUFS4, NDUFS8, NDUFV1, NEIL3, NF2, NFATC2, NIT2, NKD2, NMD3, NME1-NME2, NME2, NNT, NOB1, NOS3, NPAS2, NSD2, NT5C3B, NTHL1, NTPCR, NUDT19, NUDT21, NUP107, NUP133, NUP155, NUP160, NUP205, NUP35, NUP37, NUP43, NUP54, NUP88, NVL, ORC5, PAFAH1B3, PALB2, PARD6A, PARK7, PARP1, PARP2, PCCB, PCNA, PCYT2, PDHX, PDIA4, PDIA6, PDXP, PERP, PEX14, PEX2, PEX26, PEX3, PFKP, PGAM1, PGAM4, PGAP1, PHGDH, PHLPP2, PIDD1, PIGO, PIGU, PKIA, PKN3, PLK4, PLRG1, PMM1, PNP, PNPO, POLE, POLE2, POLE3, POLR1E, POLR2H, POLR2K, POLR3A, POLR3E, POLR3K, POMGNT1, PON2, POP4, POP5, PPA2, PPAT, PPIH, PPP1R3F, PPP2R1B, PPP2R5D, PPP5C, PPT2, PRIM1, PRKAR1B, PRKCI, PRKX, PRPS1, PRPS2, PSAT1, PSMD14, PTDSS1, PTDSS2, PTGES3, PTMA, PTPN11, PTPN7, PTS, PTTG1, PXMP2, PYM1, QDPR, QPRT, RAB11FIP3, RAB23, RAD50, RAD51, RAD51C, RAD51D, RAD54B, RAD54L, RBKS, RBL1, RBMX, RCAN2, REXO2, RFC1, RFC3, RFC4, RFC5, RFK, RFXAP, RIOK2, RMI1, RMI2, RNASEH2A, RNASEH2B, RPA1, RPA3, RPLP0, RPN2, RPP25, RPP30, RPSA, RPTOR, RRM1, SAE1, SARS2, SDHA, SEC11C, SEC61A1, SEPHS1, SEPTIN1, SEPTIN3, SGO1, SH2D2A, SHMT1, SHMT2, SIRPG, SLAMF1, SLC12A2, SLC19A2, SLC25A17, SLC25A5, SLC25A6, SLC27A5, SLC2A1, SLC37A4, SLX1B, SMC1A, SMC3, SMG6, SMN1, SMN2, SMOX, SMS, SND1, SNRNP40, SNRPA, SNRPA1, SNRPB2, SNRPD1, SNRPD2, SNRPE, SNRPF, SNU13, SNUPN, SOD1, SPN, SQLE, SRP68, SRP72, SRP9, SRPRB, SRR, SRSF10, SRSF3, SSBP1, SSX2IP, STAG3, STING1, STMN1, STT3A, STXBP1, SUCLA2, SUCLG2, SUGT1, SUMO3, SUV39H2, TAF2, TAF5, TAF5L, TAF9B, TARS1, TARS2, TBX21, TCERG1, TDG, TECR, TFAM, TFRC, THOC1, THOC3, THOC6, TNFRSF18, TP53, TP73, TPM4, TRA2B, TRIM37, TRIP6, TRMT11, TTF2, TTK, TUBB, TXNL4A, TYMS, UAP1, UBA2, UBE2C, UBE2N, UBE2NL, UBE2Q2, UBE2T, UNG, UQCRFS1, UQCRH, UQCRHL, UQCRQ, URM1, UROS, USP1, VANGL1, VDAC1, VDAC2, VDAC3, WARS2, WBP11, WDR75, WEE1, XPNPEP2, XPO1, XPO5, XPOT, XYLT2, YARS1, YARS2, YWHAE, YWHAH, YWHAQ
